Paper: PMC6461982
Source: Rummagene, which extracts columns of genes from supplementary tables. Genes are given as human symbols even where the study used another organism, and not in the table's order.

Column: 41431_2018_Article_324.nxml--Gene
Genes (12): SMAD3, DNHD1, FGFR2, MKS1, TTC28, KIF4A, KIF14, RYR1, OTX2, PTK7, CENPF, PIGW
